Paper: PMC3851033
Gene lists read by software from the paper's tables and supplementary files (Rummagene). Names were converted to human gene symbols, whatever the organism studied; row order is not kept.

Column: 1897-4287-11-12.nxml--Gene
Caption: Several polymorphic loci are meanwhile known which influence the risk of breast cancer (Table **2**)  Genomic loci harbouring low-penetrance breast cancer susceptibility allelesEMBP1DCLRE1BPEX14MDM4LGR6intergenicCASP8ERBB4DIRC3SLC4A7TGFBR2ITPR1SIAH2TET2ADAM29PDE4DTERTEBF1TAB2FLJ43663ARHGEF5HNF4GCDKN2BZNF365ZMIZ1TCF7L2FGFR2LSP1-TNNT3PTHLHPAX9RAD51BGALCCCDC88CFTOCDYL2STXBP4CHST9BABAM1ELLZNF577RALYEMID1MKL1APOBEC3A- APOBEC3B
Genes (25): ATM, CDH1, PTEN, RAD51C, TP53, RAD51D, PALB2, ABRAXAS1, BRCA2, FANCM, PPM1D, XRCC2, STK11, SLX4, MRE11, MLH1, FANCC, RAD50, UIMC1, BRIP1, BRCA1, MSH2, NBN, CHEK2, BLM

Column: 1897-4287-11-12.nxml--Reported_gene
Genes (38): PTHLH, MDM4, ERBB4, ZNF365, TERT, FTO, PEX14, PAX9, ZNF577, ELL, CDYL2, TET2, ZMIZ1, ARHGEF5, SIAH2, CCDC88C, PDE4D, CHST9, TGFBR2, ADAM29, EBF1, HNF4G, DCLRE1B, RAD51B, GALC, CASP8, SLC4A7, MRTFA, TAB2, CDKN2B, RALY, TCF7L2, STXBP4, EMID1, BABAM1, LGR6, ITPR1, FGFR2
